Paper: PMC3408577 (part 9 of 10)
Gene lists read by software from the paper's tables and supplementary files (Rummagene). Names were converted to human gene symbols, whatever the organism studied; row order is not kept.

Column: NIHMS382267-supplement-3.xlsx-Downregulated-Gene_Symbol_15
Caption: fold change in 5/17 (29%) of the tumors with erlotinib acquired resistance (Figure 1b, **Supplementary Table 2**)
Genes (2215): GMNN CNKSR3 RTN4IP1 GTF2H2 CYS1 ITGA3 CTSC PLSCR1 PLD5 FGFBP1 DAD1 DNAJB9 CENPH ARL1 SPTLC1 SLC2A8 PATJ OSMR PALMD ENSA CXCL6 ELMOD2 SLC37A1 LRP12 GGH TMEM41A IVNS1ABP LYNX1 ELP5 TMEM170A SPIRE1 PRKAR1A ABHD17B LYPD6B ALDH3B2 GFPT1 ERLEC1 DAB2IP LDLR FGFR1OP2 SERPINB1 RILPL2 HSP90AB1 ZNF654 ZIC2 RAB8B PGK1 MAT2A CEBPB SLC16A3 TNIP3 ADAMTS9 FKBP14 STX17 FAM171B KLK8 REPS2 OTUD6B RABAC1 ZCCHC7 S100A9 AZI2 DCTD GART CRTAP CASP7 CLEC2B KIF2A TRIM15 TBX15 ADPRM MX2 GRN PMVK LSM10 ARL4C MB RNMT SULT1E1 TNFRSF10B CNN3 CRP LRRC28 ITGB4 ARPC5 SOCS2 VANGL2 ADCK2 SLPI PLPP5 ASB9 MTHFD2L FSCN1 ATG5 RPA1 COPZ1 BEAN1 FCMR NHERF1 CNPY3 YAP1 MSI2 MARCKS MAP2K2 KBTBD8 SEC11C FLRT3 TP53RK MRPL44 MRE11 THEMIS2 P2RY2 SSR3 DIS3 HOPX UQCRC2 MAGED1 MRPS23 PDGFRL ANXA10 GPR37 KCNQ3 BNIP2 SMCR8 CACYBP HNRNPA0 CD58 ZC3HAV1 VMA12 GIN1 ALDOA STOM ARAF FIS1 SLC18A2 RAB3D S100A8 CFI BMP8B EMP1 WDR83OS CXCL1 SLC35A3 STX6 MTPAP STARD5 OGT GNB1 BMP2 C7orf25 XRCC4 EPSTI1 SH3PXD2B TAGAP ANXA13 LITAF ZNF436 TMED3 ZBTB26 OAS1 ATP11B PIK3R1 DIPK1A SLC6A8 PELI2 ADGRV1 FXYD3 KBTBD4 KLF6 LYPD1 CLCA2 G3BP2 B3GLCT CPXM1 KCTD11 PRSS3 PSMA2 HLA-DMA MAP6D1 ISG20L2 FAM20A PSPH SRP72 WDR91 TYMS LIG4 NIPSNAP3A MB21D2 KPNA2 TFCP2L1 TLCD3A GSDMC DENND1B CYP4V2 LETM2 LARP4 LAP3 SDC1 NDUFAF4 ATP6AP2 P4HA1 OAS2 ENPP5 TNFRSF11A ANKRD13C CDC5L CLCC1 HSPA13 PPP1R1B LEFTY1 BLZF1 PDE12 MED23 SNX12 USP31 STAM2 GNE DUSP16 GSTP1 PSMB4 PRCP HLA-DQA1 MCL1 RNF125 DUSP3 KBTBD6 CLDN4 PTAFR ARRDC3 MTFR1 FBLN1 TNFAIP6 PAFAH1B1 SERPINB4 PELO C5orf15 CEMIP2 SLC6A6 SLC35B4 PAPSS2 HEG1 PCNX1 EIF2AK3 SLC2A13 TFF1 DRAM2 PJA2 ZNF597 AP5S1 FST OPTN ENAH ENO1 IL36G CHMP5 C9orf40 GJB3 SCAMP1 CCT6B CIB4 LAMP2 DDIT4 DAPP1 SYNCRIP DNASE2 YOD1 SEC61A1 RBM7 ARMC8 MAP2K6 FUT3 TRIM29 PCDHB7 MACC1 DUSP9 NKIRAS1 NDC1 CDC25B BACE2 IFNAR1 SFT2D1 ATP7B CTTNBP2NL THBD SLC16A1 SLC44A1 PHOSPHO2 SCD PGM2L1 PSAT1 ERGIC2 SDR16C5 SNAP23 TRPC6 STXBP5 MAP2K3 TRIM10 DNAJB6 MED6 MRPL50 MCUB CSTB ILF2 PPA2 DRAM1 TUSC3 COL17A1 SIPA1L2 NFIL3 BRINP3 MMP10 MAGEE1 AKIRIN1 ST6GALNAC4 RCBTB1 FREM2 CXCL14 AHNAK HAUS6 SMARCA2 SLC25A32 BCAT1 DHRS7 CUL4B IFIT5 PERP CARHSP1 CYP2C18 ASCC3 STRIP2 MATN2 MYDGF IFIT3 ULBP2 ISG20 DRC9 PLAT PPP1R3D ASRGL1 SDCCAG8 CD59 SEC62 EPB41L4B IFT70A NCOA7 FN1 SPAG4 GDI2 KRT16 CD82 TMEM65 GNA14 MUC1 LRR1 TIMP3 IFT57 P3H2 ID3 MIF4GD KCTD14 IFITM1 ETNK1 CAPN7 MAMDC2 TSR1 FRY ARHGAP29 C9orf57 ABHD11 RAB27B PML BID ARMCX4 OCLN MIOS UBE2L6 LAMP3 SDHB EIF5A2 PEX13 RAD51 ALG1 AP1S1 DUSP4 IFNGR1 TLK1 ETS2 FA2H CYP26B1 TANC2 UBE2J1 LMBR1 CEACAM5 B3GNT3 EML1 STEAP1 GALNT2 CCNDBP1 SPRR3 MMP1 CAMK2D LEMD1 SLC6A12 PLEKHA8 UBLCP1 STS CASP2 DDB2 HPGD OXCT1 ADO RHOQ TMEM182 JHY MRPL13 CEACAM7 S100A7A ZNF814 SDE2 TMEM60 NR2F6 KCNK3 SPIN4 IMPACT SS18 CNDP2 ATP7A KCTD15 ZNF256 FZD5 TLE1 S100A7 AIM2 KPNA4 SLC44A3 CPSF2 PICALM RCAN2 PLD6 TMEM14B FOSL2 GSTM3 ENTPD7 PFKFB4 NPNT PARD3 TMCC1 NRARP SESN3 OPA3 GNS MAGEA6 NEK2 STK17B RBM18 SLC16A10 SOX7 COA7 SLC39A7 TREM1 EIF4B GDE1 LEO1 GSPT1 PCGF3 CAPN10 PLK2 LYSMD3 PTBP3 LY96 PLP2 TNFSF15 HLA-DRA FYB1 LAPTM5 SLC25A5 MED17 MDM2 SHFL NNT UQCRFS1 DMAC1 NUMA1 APOBEC1 MED18 NRBF2 TMEM9B RNASET2 YIF1A RIT1 PRKD3 CMPK2 GADD45A TIGAR FABP6 SRI IRAG2 SP110 SNX13 CD99 CLDN1 RIOX2 TMEM39A ZDHHC4 UBALD2 CCL5 STOML2 MREG RXYLT1 PGM2 TMEM230 MOSPD1 RNFT1 MYO1B GAD1 ZNF750 DCTN3 TCN1 MEST ZNF846 FOS TSFM GNAI3 CA2 B3GALT5 TRIB1 ARMCX1 ZNF557 PCNP PDZK1IP1 RNASE4 NTMT1 NBPF3 IRF6 PPP2R5B SYNGR1 TM2D1 STAT1 BBS7 TAF9B TPRG1L MED8 BLVRA CCNG2 SLC2A10 MSX2 AGR2 C1S PPP2R2B FUT4 MKLN1 PAPPA DDIAS ARSB EFHC2 BAG1 SUMO2 NUCKS1 SNAI2 ATP2C1 RAB27A HEMK2 HEATR5A LRIG3 HS2ST1 RDH10 HADHA SYPL1 RHOF CEPT1 SMPD1 TFDP1 MCPH1 NFE2L2 PTHLH IFITM2 CTSL DLD NBEA MTERF4 SYNGR2 RGS22 PCDH9 H3-3B PLAC1 HSPH1 DENND4C DEPDC1 LURAP1L GUCY1A1 TCAIM LOX ADARB1 TTC39B POLR3K B4GALT1 MRS2 DR1 PODXL AGFG1 OIP5 MRPS10 FOXA1 MED14 BBS12 GPRC5B RNF145 FGG ARHGDIA MAN1A2 NFIA ATP6V1B2 FTH1 STK17A KLF4 IFI35 SNX3 TRAPPC4 COL13A1 JUNB MAD2L2 CEMIP BICD2 AIP CX3CL1 GRPEL1 WDR4 ZNF32 TBL1XR1 ANXA1 SAP30 APOO RHEB MGAT4A PRRG4 EPHX4 SLC37A2 TFRC CALHM6 ANKRD50 NXT2 PLEKHA3 SAMD9 CCT2 JAK2 SEC24D RAP1GDS1 AEN FAS FGB SCML1 DSP TM9SF1 ENPP4 CHIA PLAGL2 SLC39A6 UTP14C CETN3 DOCK7 PTEN MORF4L1 ARL6IP5 CYP27B1 RAB7B PGM1 ERRFI1 KRT13 PPP3R1 IL15 TNPO1 HES4 GPR15LG MAGI2 TMBIM1 C1orf21 SAMD9L GSTA4 RPS6KA2 TGM2 ANKRD22 GCHFR PID1 PKP2 DSE LYPLA1 TMEM187 KCND3 RAB31 PDE4DIP KLF8 IL4R MALT1 DGKA DENND2D MAD2L1BP PIGX KRT14 TBL2 S100A6 PKIA TYMP HBE1 ACTR3B SNRNP40 IL18 SPINT1 MGAT1 SPECC1 PPP2R3C USP18 SLC5A3 RAB25 SMARCA5 C9orf152 IDH3A GORASP2 ATP10D RBIS RNF170 EBI3 SPIDR ZDHHC21 CAPNS2 GJB2 SOAT1 METAP2 NDRG1 TDG SLC25A25 WWC1 NOTCH2 CPM NLRP7 MANEA MID2 MORC4 HLA-F CDKN2B SQLE TARS3 SDHAF4 NDUFB2 HSH2D RWDD2B TMF1 RGS14 DIRAS2 CDV3 ITM2B KRT6B TRIM59 EPHB1 PLEKHG1 UTP15 SPCS3 KCP GPC1 TUBB6 ITPR2 STARD10 MARK1 CKB ARL2BP DSC3 CPT2 ALPP TMEM45A KBTBD11 ADAM10 LTAP1 ADAMTS1 FBXO3 MAFB CRISPLD1 FADS3 BTG1 ING2 TMEM38B MOB1A PPP2R3A NALF1 SCFD2 ATF3 GALC SCIN ZNF207 KSR1 PEX7 GCLM NOTCH3 TMCO1 PQBP1 IGFL1 RHBDD2 FKBP1A DPH3 MT1X RSAD2 IL1B TRIM14 KANSL1 FZD6 PYGL IFI30 SLC9D1 COPS3 HLF ADGRF4 GHITM EIF4E3 C3orf38 CYREN TC2N FNIP2 CRYL1 F12 FBXL13 DPP4 LRRC8E ANKRD37 OTUD1 DIXDC1 KCNK5 SH3BP2 CRYM ACP3 SERPINB8 CYP4X1 KDELR2 OAZ1 TLR5 TAGLN2 DAPK3 HAS3 PLXND1 PCYOX1 ARHGAP5 SERPINA3 CAB39 KRT19 RBBP5 PAEP MDH2 EXOC2 MAGED2 RARS2 SMIM7 CFH TTYH3 NXPE3 UBQLN2 MMP28 RFX7 NAPA IRS1 TMED5 TMEM216 KDM5A SEC14L4 TPD52L1 MYO5A TASOR2 DYNC2LI1 GAPDH NOX1 NFYB TXN2 GJB5 IL6 ATP1B1 LRRC41 NCOA1 CCDC22 COL21A1 CYCS PHACTR2 CD47 SLC25A46 MPZL1 CLTRN USP46 ATP8B1 SRSF3 RAB1A CDH11 ANGPTL4 DTNA SLC35F3 IL33 TNFSF10 ETV6 DSG3 SKAP2 TXNDC9 MEGF6 BTD IFI16 LRRC19 ENDOD1 TMPRSS3 MAF EVA1A TAX1BP1 VLDLR CLEC7A LRRIQ3 SDF2L1 ANO4 PLXNA2 HIKESHI TMEM117 APOOL ALKBH5 ZNF77 GINM1 LAMTOR5 BCAR3 SMCHD1 TP53 HSPB8 SNCAIP MIEF1 DAB2 E2F5 MPZL2 SLC44A2 VSNL1 FSD1L KCNJ16 MGST3 PARM1 PLD1 LRG1 CCSAP RPRD1A BET1 ITGA2 POC1B HS3ST1 EXOSC6 RBM3 SLC25A40 MNS1 VRK3 SET FLAD1 TRNAU1AP IFI44 MCTP2 KITLG EXT1 RAPGEF1 DSC2 DYNLL1 SNX10 TRIM69 CP SPDEF NFE2 TM9SF2 ZNF547 LSM4 TMED2 EHF PSEN1 SCCPDH TMEM259 XDH SELENOM CEP112 A2ML1 DNAH2 CARD16 DBI PCIF1 KMO HCAR1 CDC42EP1 KDSR BDNF ZBTB44 ZBP1 CSGALNACT2 ALAS1 SINHCAF GOSR2 RGS2 BLCAP CLN5 EPAS1 IL1RN TEX2 GRIP1 KIF21A TRIM16 IGFBP7 IFT74 LY6D SPRY1 IMMP1L FOXE1 TMEM205 FBXW9 JKAMP LIMK2 LRP8 PRKAG2 SCLT1 BDKRB2 TTC39A LGALS8 ABCB10 MRPL37 CCNI ST14 C6orf62 TAF11 SMPDL3B PRP4K PHTF1 DPYSL2 EPDR1 RAVER2 RBM48 EEIG2 ARHGEF12 PGGT1B HLA-DPA1 CENPN THBS1 DCPH1 PSMA5 MTMR6 ISCA1 C5orf22 TGOLN2 SETX PON2 MRPS33 LGR4 TRIM5 TPR STMP1 MFAP3L CALD1 DOK4 NRIP3 PNO1 SLC52A3 ACMSD BACH1 CFAP184 KLHDC7A SYK ZNF134 NSDHL SRPRB CLDN7 PRKCH STK24 TUBB2A FRMD3 COBL CDC42SE1 CSTA EPHA2 PLPP3 SGK1 KRT5 SFN AKR1C3 METTL15 NR4A2 PDIA4 MRPL9 CHCHD3 BBOX1 TMEM59 PLPP1 B3GNT5 TGFBR1 PPP6C TMEM40 TRIM9 IDH1 HLA-DMB CTNNA1 DBT CCNJL LBP PKIB STC1 SERPINB7 H2AJ SLC39A14 NCBP1 METTL13 SPRR2B AREG GJA1 MUTYH SLC12A2 ADAM9 SGCE PSMD9 PPP2R1B ADRB1 MICALL1 IDS VPS26C TPST1 AKR1B10 PFKFB3 C8orf33 COL7A1 FGFR2 S100A12 LIMCH1 CARD14 CNPY2 EPPK1 MAGEA3 KCTD1 BAG5 RRAS2 ELOVL6 BAMBI LACTB THRB CARMIL1 RERG XPR1 EDN1 COBLL1 SLC30A7 RORC HADH SMG8 TIPRL NECTIN3 ACTB CAAP1 RPP30 TMEM167A LAT2 MED30 RHBDL2 UBE2M FAXC PGM3 MCC KRT15 PNMA2 CEACAM6 SLC27A2 VAMP3 XAF1 TIMM17A RBM8A SERPINA1 PHF2 PLIN2 KLF13 FGA RRP15 PTGR1 ZFYVE21 BPNT2 GBP6 KLRC3 GAREM1 KLF11 KYAT3 VPS18 BCL2L11 CREG1 TOB1 IFITM3 POMP TAPBPL ABHD5 BSPRY UGP2 MINDY2 PEX2 JAK1 EIF3G LY6E MTFMT SERPINB5 AVL9 DYNC2I1 ABCC4 C5 ADORA2B CPE GPR160 RNF19A EPB41L5 STEAP4 MUC5B PGAM1 MOCS3 PLA2G4A LRRC42 BCL2L1 TCTN3 ITPR1 GLCE ATRN BTBD8 STON2 CDS1 MGLL FLII PTGFRN CDC23 MOB3B TMTC3 ALG2 TDRKH PRSS16 SPATA6 SLC44A4 CHSY1 ZNF658 VAMP5 PCGF5 GK3 IFIH1 SLC46A3 TGFA CXCL10 PLBD1 ARF4 P2RY6 ALAD ACVR1 MPP7 SPAG16 CALM1 HEATR3 CD163L1 SERTAD4 C1orf53 PDK1 CTSB FAT2 F2R DDHD1 DSG2 BORCS7 TOR1AIP1 TFPI2 RHOBTB3 TTC39C HES1 IFI44L PGBD3 ZNF227 NMI XXYLT1 GON7 TMEM184A HSPA14 SCHIP1 SNN EAF2 RGS3 S100A4 RCN2 SSH1 VKORC1L1 GLYATL1 SCN3A PRKACB ACSM3 IREB2 ALS2 KLF9 CDYL NAA50 PPIC CXADR ZNF689 KYNU NUP133 UBASH3B NFIB WLS TANK MAGT1 CTPS1 TM2D2 ACSL1 STIP1 SLC22A23 DNAJC10 PLLP MAB21L3 SSBP2 CRK ANKUB1 PTPRJ CALU PPP1R14C ZNF141 RAB9A IL7 GLRB CXCL2 PREP PACRGL TAF5L SNX18 ATG3 DCBLD1 RAB14 USP47 TTC9 MAP3K5 NEU1 C2CD4A RLIG1 PCDH7 ACER3 ZNF655 SUSD4 RNF19B PRDM1 DNM3 RHOBTB1 NDNF MOB4 SNAPC3 TSPAN33 TNS4 AMD1 ANG PSMG4 ATP11A PTGER4 HELZ2 PDCD6 NIBAN1 PCMT1 MAGOHB EMB IL1A MSH6 DENR GLRX L3MBTL1 MCTS1 MOB3C KLC1 MKI67 ELAVL1 SMARCA1 SLAIN1 EIF3F C21orf91 DUSP5 PDIA3 TPRG1 ZNF22 IKZF2 GPR157 CCND1 PPID BMPR1B UACA GID4 PDGFC STX5 SFXN1 CHMP4B MED21 GPR180 CFL2 EBF4 DHCR7 ESYT2 C1orf174 KRT17 PDCD10 ARPC4 FEM1B VCAM1 MAN2A1 IL20RB TMEM45B AKR1C2 RRAD YWHAZ UGT2B28 OSTC IL1RAP PDE5A CDK2AP2 TIGD2 MMP12 DNAH11 WIPI1 IL13RA2 PPM1B CCDC50 IFI27 CHI3L2 SQOR EBP CXCL11 PTPRG SCP2 MALSU1 MAD2L1 LDAF1 ANP32E SOX15 FNDC3B PRNP SGMS1 STARD4 PRMT2IP ZNF398 PTGS2 XRN2 SPART ARLN RASGRP1 CFAP251 UNC50 HLA-C KCNJ15 TBC1D8B IDO1 CNOT9 TLR3 HSPA8 SOWAHC GFOD1 MFSD6 GRSF1 NANOS1 IFIT2 POLR3D SPTLC2 SAV1 SECTM1 SPP1 ATAD2 THBS2 VAMP4 C1D CORO2A YEATS4 RFC2 ARSJ MTM1 S100P PGF ZNF470 SIAH2 RSRC1 PTP4A2 SPRR1A UBE2G1 PHTF2 IGFBP2 CSRP2 DNAJC12 RGS12 KISS1R RIC1 CDC27 MAP1B CCNY POGK TMED10 KIFBP SLC31A1 TNFSF9 RB1 GOLT1B ATG10 TSPAN8 CAB39L ITGA6 F2RL1 DST ALG13 RNF217 SKIC8 SSX2IP FH NOSTRIN LCP1 HLA-G VEGFC ANAPC10 RHOC PROS1 SCYL2 NIPAL2 PDLIM2 ATP6V1D DENND5B EOGT CPEB4 NREP USP28 SELENOS RHOV TOMM40L MYO1D ECE2 FERRY3 PHF14 UST SLC33A1 PPFIBP1 CREB5 ATP6V1F AHCYL2 TMEM50B NKX3-1 CXCL8 DNER HBEGF ADRB2 ATP6V0A2 SAMD13 CFLAR TRIM32 SCO1 RGS20 GLT8D2 PLOD2 EEF1AKMT3 AKR7A2 PLAUR NUP155 SULT1B1 CALB1 ASS1 SAP30L MR1 ATP5MC3 GDF15 PANK1 TNFSF13 EFEMP1 TMEM254 HLA-B DENND2C NAMPT TAF1A RELL1 AIMP2 PIGM ABHD13 PSAP ODF2L GBP1 PTP4A1 NR1H4 PEA15 LYN OAS3 DORIP1 KBTBD7 KDM7A OSTM1 JMJD6 EIF5A B2M HAVCR1 TRAM1 SIK1 HSD17B2 PRDX4 NDUFS4 IL13RA1 COG3 DOCK8 ATP2A2 ARL3 STAT3 BACH2 ARFGEF3 EED LPGAT1 RBMS3 PAQR3 YKT6 PGLYRP4 LPIN2 B9D1 HSPA12A ALYREF ALB CITED2 XIAP CKAP4 SMCO4 ATP1B3 MMP7 DDX60 RHOA RNF14 RPS27 ZSCAN4 MRPS18A IER5L IRAK2 AGA SP3 ALG10 RRAGC LAPTM4B CIZ1 NUP50 C2orf15 ARL4D TRAPPC5 NAPG LANCL1 BIRC3 DUSP6 CLRN3 SOD2 METTL9 INTS7 PDZD8 C3 ERCC8 LRRC1 ARF1 GK PHF23 CSGALNACT1 SIGMAR1 COL4A5 FOXO1 HIBADH FDFT1 BAX RIGI SEC24A IDH3B ZSWIM7 BAD RNASE7 BCAS2 DCDC2 OLFM4 BCL2L15 RPF1 RLIM NMU IL10RB AHR ENKUR CCSER2 IFI6 TLL2 RBM11 ADH5 XBP1 OSTF1 APOL6 TFAP2C RNF7 RC3H2 ZXDB HLA-DPB1 MILR1 CXCL5 DEPP1 UGT8 TRIB2 COPG2 UGGT2 SELENOT TMEM165 MCM10 TUSC1 PDLIM5 CREBL2 TPM1 TRIM22 KLHL7 CDC42SE2 DZIP3 SCN9A API5 WDR36 BNIP3L DERL1 IER3 TRAFD1 PDIA6 HOXA1 PPIL1 TMC8 PITX1 HINT3 SLC71A1 HABP2 STN1 L3MBTL3 YWHAB C1R REEP3 DNAJC3 FERMT2 GUCY1B1 NNMT PSMB8 RPL22L1 RIMKLB ASAH1 GCH1 LPAR5 TCEAL8 STRN3 C1orf210 P4HA2 ZBTB6 UBE3C SLC6A14 BHLHE40 HINT1 SAT1 WBP11 RAB18 EFNA5 CCDC32 DAZAP2 SYT1 PGCKA1 TCP11L1 AFAP1L1 TMX1 PTPN13 GLRX2 ZNF277 MORN2 SPRR1B GLTP LACC1 IKBIP SMAD1 AKR1C1 CYB5A YIPF6 TNFAIP8 PRMT6 PRKCI TRIM11 MRPS14 STAMBPL1 TOX3 KIAA0232 LACTB2 RRAGA CTTN MIMS2 FKBP1B CDC50A ALKBH7 CDC14B NAA15 PCDHB14 PLEKHF2 TRIM36 SLC17A5 FKBP4 TNC EGLN3 CDKN1A RIPK2 TMEM37 ISOC1 TK1 SH3GLB1 LIPA CTSS RIMS3 SLC43A2 KLC3 PROM2 GALNT12 BATF2 CPD CACHD1 GIMAP2 CDK8 PIGP DCAF10 SLC35D1 FAM174A ST6GALNAC1 S100A2 TGFBR2 ARHGAP30 SCO2 DEGS1 NKAP CYP2U1 SEMA4D ABCA12 CDC42EP3 PLRG1 LRRC8B BTN3A2 AMOTL1 BMP1 ALPG ACVR1C ATP6V0E1 B3GNT2 NCKAP5 PSMG1 FUT6 SGMS2 APH1A ZNF416 TAP1 LIPH TRIM55 PTPN2 ZFPL1 CCNYL1 DUSP1 NUCB2 PSMC3 LYSET SOCS1 IDI1 ADCY3 FARSA SMPDL3A FEN1 GPRASP3 HMGCS1 CEP19 CASP1 KCNC4 ACKR3 SEC61B RPL39L PCDHB10 LPAR1 PPP4R4 AQP3 EFS MPC2 GCC1 SH3BGRL2 VCAN CD24 MRAP2 HPDL ABCF2 COL2A1 GABRB3 ERO1A ACE2 ELP1 H2BC12L COL4A6 BAIAP2L2 SSH2 KANK1 SLC39A8 PJA1 RAB22A AK7 TDRD7 MPHOSPH6 KDM1B WWP1 FYTTD1 PSMD8 MMGT1 PTX3 CADPS2 PTPRR PI3 TTF1 EIF4E BLNK DCP1B EDEM3 DENND4A OSGIN2 WDR47 MXD1 TINF2 PLS1 GNAQ FRMD6 TENM2 TIMP4 HERC6 YIPF5 CRYBG3 COG6 TRPS1 XTBD1 RRAGD ID2 MFSD2A IL36RN SH3TC1 HRH1 STEAP3 SLC25A30 NRTN TMEM70 GCNT3 INSIG1 CDK6 DNM1L FAM76A ZMYM6 ST3GAL1 TPD52 PIGF IMPA2 PAG1 SF3B5 ERG28 SPTSSA TBC1D32 ARHGAP44 GFM1 IL40 KRT6A PANX1 DENND1A SYBU POT1 GBP3 PON3 DNAI4 C1QTNF6 CXCL16 SNX25 SACK1D GNAI1 SPRED1 TSPAN3 HMOX1 USP38 HDLBP SLC30A5 ARRDC4 PPP1R3B CMTM6 VPS53 C1QBP TRIM33 FAM229B VDR TXNDC15 SLC22A15 AOPEP AGGF1 NEBL MEX3D NMNAT2 HNRNPU PANK2 PCSK9 DUSP10 COL24A1 FBXO6 SHB RAPGEF5 ACBD3 PDCD4 NME7 NCK1 NET1 LGALSL KCTD12 SLC67A2 PPP1R3C SLC43A3 CASP4 PARP12 PPIF UCHL5 ABCA1 CD9 NFKB1 GOLGA1 SCPEP1 PRXL2A JAG1 PSMD11 TP63 CEACAM1 SPOPL ISG15 UBQLN1 PPP4R3B DEFB1 CTSD SOCS3 URI1 GPR87 TPST2 C16orf46 RRM2 SLITRK6 EFHB ZBTB46 IFIT1 CEBPD SRD5A3 CISH MLKL TMEM163 FXYD2 NAPSA PTGES DLG5 RLN2 LARP1B NQO2 CHST3 FIP1L1 NEURL1B ZNF568 AP1S3 P4HB SIDT1 INF2 GJB6 RNF141 HYCC1 TNFAIP3 GLTPD2 CCL20 SLC25A27 SLC30A1 SHISA2 MED28 SCOC CHEK1 MN1 SLC4A4 TGFB2 SSR1 ZWILCH AQP1 MX1 REL C12orf76 CCPG1 YIPF4 PTPRD CDH17 IGFBP3 ID1 MRPS12 P2RX4 WASL TPM4 SLC31A2 CALR HIGD1A ARL6 CA12 ELL2 TEX9 ADM CERS6 ROS1 RAC1 BST2 CLIC3 TJP1 TMEM64 F3 GSDME MMP3 SERPINB3 ZBTB21 PSPC1 SCAPER SURF4 UBE2V2 ICAM1 AOX1 PIGC GPHN RAB38 PSMD10 ZBTB10 CD14 L1CAM MLLT3 LAMP1 RAB4A TNFRSF21 MIGA1 EGLN1 PLEKHH2 CYP1B1 ATP10B ITGB6 LUM SERPING1 VPS37A SNX7 ST13 ACAT2 NUP205 PDGFA C1GALT1C1 IER5 KCTD9 TPM3 VPS25 YWHAE UBE2T SPRTN HMOX2 PER2 HSPA4L MTAP ATP6V1A RAD51C ZCCHC2 LNPK GPX2 BLOC1S6 SAE1 KCTD6 GNG12 SKP1 PLAA MTUS1 TTLL7 GPR68 GRHL1 GTPBP10 UBE2Q1 ST8SIA4 SLC41A2 UBE2F CSTF2 DNAJC22 WDR1 C12orf57 SGPP2 CHMP2B BAG3 RAB23 C8orf58 ERAP1 APOL1 ARHGDIB PRLR SEL1L SCGB2A1 EMP2 ZNHIT2 TOMM22 CMTM3 SMARCD2 ABLIM2 VTI1B SGPP1 ACVR1B RRM1 YBX1 KDELR3 TPK1 ATP6AP1 GSTO1 GLDC MUC13 ATP6V0D1 CHD9 KIFAP3 JAZF1 HS6ST2 HAL FAABTP CTH KIN SRR SEC23B CA13 GLIPR1 SACK1A GDPD1 DNAJA1 SWAP70 RASGEF1A TSPAN1 WDR72 CAPS CEP41 MMP13 RNF144B SPRY2 NOP16 SERPINB13

Column: NIHMS382267-supplement-3.xlsx-Downregulated-Gene_Symbol_16
Caption: fold change in 5/17 (29%) of the tumors with erlotinib acquired resistance (Figure 1b, **Supplementary Table 2**)
Genes (1196): LEFTY1 SMAD5 NFIL3 MKNK2 GJB6 KCTD11 THRAP3 EPSTI1 MAP2K3 PLPP3 TLE3 IFIT2 MFSD2A IKBIP USP18 SOX15 ITGB4 RORC CREB5 UGCG INSIG1 EGR1 NAPG RPL13 KRT13 SDC1 ALAS1 RAB14 TLL2 SLC20A1 TEX9 EHD4 ARL5B EIF5A2 DCBLD1 MAFF KCTD6 FOXL1 ALDOA PTBP3 CALB1 PHLDA2 MYDGF TNFRSF10A OSGIN2 ITGB6 ATP11B S100A10 SYT1 PYGL ASS1 RNF217 DDIT4 DEFB1 POC1B PPFIA4 IL36G PCSK9 SDR16C5 CYP1B1 EBF4 OSTM1 GPR15LG DSG3 SLC25A32 SLC52A3 RAB3D DNER CSTF2 RIOX2 EMB APAF1 KRT16 ULBP2 TANC2 STX17 STK17A SIDT1 SEC14L2 SERPINB7 STC2 IL36RN PRDM1 ERP44 RNASE7 L3MBTL1 BDKRB2 LY6D STON2 CYP24A1 IFI44L SMG1 SPIDR DENND2D GLYATL1 HBEGF GJB2 DNM3 PSMB10 PIGA JUN CD14 LY6E JMJD6 HLA-DPB1 NLRP7 RAB38 VEGFC TPRG1 ETS2 MRPS15 ANG FOXQ1 KRT6B SERPINB3 SMAD6 FDFT1 USP31 ALDH3B2 GSTM3 ESCO1 NFKBIA ARMCX4 GPATCH2 PSMG4 ZNF814 BAG3 CA2 TNFRSF10B MAF TAF1A EIF4A1 TASOR2 DNAH2 RUNDC3A FXR1 SLC2A13 DSC3 OPTN LRRFIP1 PRDM2 BEST4 SLC37A2 TNFRSF11A RGS2 CCNJL DSC2 SLC47A2 ADRB2 WFDC2 FAM3C CXCL10 KDM4B SAMD9L BID PRRX2 ZC3HAV1 DDX60 CXCL8 TTC39B PLOD2 NXT1 HECTD1 PPTC7 EPAS1 IL40 TLNRD1 CEBPD OLFM4 PRMT2IP THBD CHSY1 FBXL13 PRKACB MT2A TMED10 CCL5 CFH HILPDA SUSD4 FSCN1 HSPA12A UBE2F PPP2R2B MR1 CTSC CIMAP1B DENND4C ZNF513 LYN MX1 IFI6 TTC39C S100A9 NRIP1 ZNF567 TMTC3 SLITRK6 SNCAIP SINHCAF LRG1 PTGS1 PRKCH SESN3 CTNNB1 ANKUB1 UBQLN1 RASSF6 TNFAIP6 EFNA5 CD82 LIMCH1 FMNL2 SRSF3 ZBTB21 ITPR2 PPIC GRB10 NEURL3 RDH10 SLC35B4 MAP3K13 PECAM1 PAPSS2 DNAH11 SERPINB1 SECTM1 SGPP2 BNIP2 IER3 HERC3 ROS1 CD74 BCL2L1 CAMSAP1 HTR2C HELZ2 NCOA3 MTRR RNF145 CRABP2 FGA CXCL2 S100A7A SCHIP1 BMP1 LYPD6B POPDC3 JUP SLC16A10 DOCK8 FRMD6 MLKL PTX3 PCGF5 SPRY2 TMC6 CACNA1D CCDC186 CASP1 SFN AMD1 TTLL7 TEF FRMD3 ZCCHC2 HIKESHI PPIA P2RY6 HIVEP3 LUZP1 TRIM69 BDP1 DUSP4 HK2 PGM1 CLDN1 AUNIP REC8 COL2A1 VLDLR PFKFB3 RNF19B P4HA1 AGO2 NCKAP5 CPXM1 PSAT1 TGM2 SERPINB13 CEMIP ZC3H12C DST S100A2 AFAP1L1 CMPK2 SLC2A3 PPRC1 PTPN22 GANAB ACOX2 CXCL3 TPR FAM169A HSH2D MEGF6 S100A11 CARHSP1 OAS2 KBTBD2 C1S RBCK1 LIPG TFRC MT1F MAP3K8 SOX2 HSP90B1 SERINC2 PTAFR SLC39A6 GPC1 ACTR2 HES4 RC3H2 FOS FKBP14 COL4A5 ZNF182 BMP2 KCNN4 SEC24A MAGEC2 PLAT PATJ IL1B SLC22A15 TOP1 ARRDC3 MUC4 ANKRD37 APOL1 WSB1 FOXC1 LRP8 TRIOBP SQLE SPP1 UBA6 LAPTM5 GLDC SP100 GNAI1 SHFL CLIP4 CDC25A FUT6 CP DLG1 SNAPC1 ETNK1 KCNJ15 HLA-DQA1 RIMKLB NECTIN2 LAP3 VDR RESF1 MTHFD2L CCND1 LAMA3 PRXL2B CHI3L2 RASA2 KSR1 MMP7 NEDD9 ARHGAP32 EHBP1L1 ATXN1 CDC23 HBE1 ZBTB26 PPP2R5B CPLX1 SERPINB5 KCNK6 MUC5AC MKLN1 EGLN1 LIMA1 TPK1 RNASE4 LACC1 ANXA13 CPD PCDH7 PRAG1 SOX9 CARD16 MUC5B FDXACB1 TCP11L1 CALHM6 HS3ST1 XXYLT1 MT1HL1 MB21D2 HLA-DPA1 TOX3 ANKRD36 GOSR2 ST8SIA4 TAF9B CLEC2B PTGES TLR5 ZFR ALG2 POFUT4 CXCL14 KCNK3 COA1 LBP RRP15 TGFBR1 ANP32E ZCCHC7 MCC ETV6 CDKN1A SPAG4 KLC1 IFIT5 CCDC32 MICAL2 SEC24D DENND4A PRODH STAU2 SPECC1 RAB8B PGLYRP4 IL20RB ASPH MAP3K9 APOL6 TMC8 FOXJ3 XAF1 RAC2 WWP1 PPP1R13L TRIM5 MMP10 SEMA4B CTPS1 ST6GALNAC4 CCNY XBP1 ATP1B3 PGGT1B ENTPD7 SYK SPIN4 AHNAK2 EPHA2 GAS2L3 PKP2 GLRX TIMP3 TFPI2 IL7 POGK OAS1 PLXNA2 BCAR3 SHC3 EFHC2 ITGA3 MIDN CYLD IRAG2 P2RY2 TCP11L2 ZBP1 CDC42EP5 SPRR1A SERPINB4 FOXE1 NR1D2 EHF CEP112 RAPGEF5 CELSR2 PANX1 FAS SGK1 CLIP1 TNFSF13 KMT2A ADORA2B RHBDL2 HLA-DMB PSMB9 IFT70A ZNF641 FOXO1 LAIR2 RRAGA SLC39A8 EFS IL15RA BACH1 PI3 CSGALNACT1 TFCP2L1 IL4R KRT6A STK4 HEG1 ARHGAP30 LCP1 SLC31A1 TFAP2C RGS3 PLIN2 AREG C6orf141 CD163L1 CAPNS2 SLC25A37 MN1 SPTLC1 LAMC2 GJB3 GRHL1 CAB39L IRAK2 RAP2B FA2H CEBPB PLA2G4A FGD6 SLC37A1 ARHGAP5 DNAI4 RHBDF2 ZNF800 VAMP4 PDE9A FGFR2 PDP1 FNDC3B RIOK3 PML FXYD3 OTUB2 KISS1R ATF3 MRAP2 SOCS1 NAMPT MX2 SPRR2B RSAD2 GJB5 EEF1AKMT3 TMEM40 UHMK1 ZNF628 SIK1 TUSC1 USP53 NOX1 TMEM45A PMEPA1 ACBD3 PTPRD CXCL16 DOCK4 BBOX1 TPM4 ACKR3 PRXL2C C3 PAG1 ZNF782 MMP28 GFOD1 SP110 GLUL NFAT5 ANKRD13C FOSL2 ZNF562 S100A12 DEPP1 SLC16A3 ZFP36L1 GNE ANXA1 GSDMC CDC42EP2 APOBEC3G CXCL5 SQOR ARL4C PTEN AHNAK OSBPL8 IL1A S100P HRH1 MUC1 SLC2A1 TRA2B VPS53 LAMP3 AKR1B10 ASPHD2 PPFIBP1 PPP4R4 HES1 CCL28 RPS24 TRIM11 KCNQ1 GRIP1 BCL2A1 MARK1 PPP2R3A B3GNT3 ENO1 MICALL1 DCAF10 CASP7 MOB3C RRAGD CARD9 ANKRD12 ENC1 GK RUFY2 KCNC4 BICD1 S100A8 RNF144B OSMR TMEM184A CMIP TGFA LCN2 EPHB1 ALPP CFAP184 CKAP4 MKX ADM NDRG1 SYNPO2 SREBF1 STOM SCAF4 KRT15 BCL3 HERC6 ARRDC1 CARMIL1 TDRD7 ABHD5 ERO1A CIB4 GCHFR CMTM3 ATP10B NRTN FIP1L1 NAV3 PLK2 HSD17B2 ZNF470 CSRP2 SLPI KIAA0040 AIM2 SLC43A2 IGFBP2 MCL1 S100A6 CERS6 RIGI IL1RN SPRR3 HLA-DRA IQGAP1 NIBAN1 SGMS1 TARS3 DSCAML1 BST2 UBASH3B WDR5 GBP6 RHOV RNASET2 KRT5 LIMK2 FST MSMO1 OPA3 OASL GSDME SERPINB2 TRIM29 DEGS1 FOSL1 IRF6 TAP1 C2orf15 IL15 MXD1 SLC4A11 TSPAN1 ARLN PLAUR SLC46A3 ANGPTL4 TRIM31 CHD9 OGT RIT1 L1CAM DOCK5 TP53RK AKR1C2 HERC5 RASEF SAA4 MORF4L2 JAG1 ABCA7 PITPNC1 LPGAT1 TC2N EIF4G1 TRIB2 FZD1 NFIB SHB NUP62 TFG SCN3A MYO1B ST3GAL1 KRT17 KLF9 NME7 STARD5 SOX7 ACSL4 LYNX1 CISH SLC5A3 OTUD6B RBAK EAF2 BEAN1 ALDOC RNF183 SCD EHMT1 ETV1 C2orf69 MT1X ID1 TBX15 RFX7 COL17A1 TFF1 CYCS PPP1R3C DENND2C THBS2 IFI35 GRPEL1 MT1H IL13RA2 DAPP1 RAPGEF3 UBE2L6 ZNF256 TSC22D2 IER5 LIF HMGCS1 CRISPLD1 PRRG4 CASP4 SRR ISG15 PLXND1 TRIM14 FUT4 PER1 TRIP10 GPX2 GPR180 BCL2L15 PDK1 DUSP1 SEC61B B3GNT2 NRARP ADGRF4 PGCKA1 SAT1 KIT EPN2 PLLP ZNF655 AZI2 EIF2AK2 TRIB1 EBI3 STC1 TMEM163 B3GNT5 XDH SCN9A CDC14B HAUS6 CORO2A TTC9 IFITM2 TINAG RLIM IFI16 FAT2 SLC6A8 CPEB4 DTNA PHKB MSTO1 ETV5 CX3CL1 HSD17B3 EXT1 SHANK2 CLCA2 NCOA7 STX6 PDLIM2 FN1 PGK1 CPNE3 NR2C2 EREG CCSAP AP5S1 FGFBP1 KLRC3 STAT1 GDF15 IRF7 HYCC2 SCAMP1 RARRES1 SRD5A3 NCOA1 CARD14 KLF4 PDZD8 HAS3 DHX9 RAVER2 RNF24 EDN1 CEBPG TMCC1 KRT14 ARMC8 DIAPH2 VSNL1 PLSCR1 GALNT2 SAV1 SLC22A23 CDCP1 IFITM3 TLCD3A NFE2L2 F3 TREM1 CXCL1 TRIM22 ADAMTS9 EPB41L5 MSANTD3 MPZL2 IGFBP7 DUSP9 GTSE1 EHD1 RND3 TMTC2 SYNGR1 SLC25A25 CSGALNACT2 ACSL1 RALGDS CXCL11 GDA ARL4D RGS20 DYNC2I1 PDE7A SAMD9 HPS5 EPRS1 SLC2A8 C7orf25 ITGA2 DHX57 CYP27B1 S100A4 ODF2L ARSJ SPRY4 GALNT4 SLFN5 ADO NKX3-1 ITGA5 MOB3A MSX2 CDC42EP1 PDE12 TRIM73 MMP1 EFNB2 KCMF1 ENKUR MRPL50 PAEP CSTB IGFBP3 SLC6A6 FAM89A EPPK1 DIPK1A IL6ST AEN YRDC IL6 CA13 MMP12 IWS1 VPS9D1 ZG16B PEA15 ZNF750 TMCC3 PTPN12 CLEC7A PTHLH DUSP7 SLC29A2 PLEKHH2 PTGS2 RAB27A MAMDC2 ZNF654 MMP3 FUT3 KRT19 B2M CTSS EPB41L4B SLCO3A1 TDG SPTSSA HMOX1 MILR1 FGB GSAP IER5L PPP1R1B SACK1A LDLR PGF SULT1B1 MET PID1 ACER3 TUT7 STS ZMYND8 CDC42EP3 CDC42SE1 ANKRD50 MAST4 STARD4 IVNS1ABP SH3BP2 ZNF141 MREG RASGEF1A ANKRD22 ABCA12 VEGFA PER2 SOCS2 SNAI2 NOTCH3 IFIT1 BLVRA KYNU GPR157 APOL2 TWF1 TMEM67 NIPSNAP3A IFITM1 SOD2 BATF2 ZNF597 KCTD12 SOCS3 TRIM15 MYO5A ERRFI1 C11orf24 BIRC3 SERPINA3 IFI44 ACE2 ASCC3 ZFYVE28 SPRY1 TNFAIP3 ZNF416 CSTA TMPRSS3 IL19 IFI27 PDIA3 COL4A6 SPRR1B PERP KMO KDM7A CEP290 TNFAIP8 GBP1 IFIT3 RASGRP1 CNDP2 SLC25A27 CCL20 MT1G SH3TC1 PLD1 LYAR DUSP5 SLC6A14 SEMA6A IL1RAP IGFBP6 IDO1 C8orf58 MMP13 ADRB1 MGAT1 GCNT3 PROSER2 VPS18 SSH1 PFKFB4 SLC45A3 ENO2 SSH2 BLZF1 COXFA4L3 UBALD2 GLT8D2 P3H2 XRN1 SSBP1 ADSS1 RASSF4 PHLDA1 CSNK1D EPB41L1 HINT3 UGP2 BHLHE40 ZSCAN4 FCMR TNFSF15 A2ML1 SPDEF IL33 TP63 CSRNP1 TRIB3 FSD1L EIF4G3 FAM149A NUP58 RBBP6 TNC BLCAP PDGFA SRPRA PER3 SBNO2 IGFL1 ATP1B1 HIGD1A KCNJ16 TYMP PYCR2 RLIG1 DAB2IP SPRED2 LONRF3 TNFSF9 SOWAHC LARP6 LPAR5 STAT3 CYP26B1 CCR1 ADAMTS1 C9orf57 ANO1 RHOF EGLN3 COBLL1 CYP2C18 TIGAR OAS3 GOLGA2 FAM241A INHBA GADD45A UACA PARM1 MCPH1 ISG20 ARHGAP45 ALPG HIF1A PIK3R1 ABHD13 TCN1 TRPC6 COL7A1 FBLN1 LARP4 NPAS2 ICAM1 IFNGR1 LPAR1 KANSL1 FASN IFIH1 AGFG1 ZNF22 ZC3H12A JMY MAB21L3 KLF6 DUSP6 SMAD1 RGS12 CYP4X1 S100A7 MORC4 SLC7A11 JUNB ITGA6 TNIP3 MAFB KCND3 MYEOV SPRED1 TNS4 CLMB FAM20A ABTB3 NMRK1 FGG GPR68 MDM4

Column: NIHMS382267-supplement-4.xls-ER1_Upregulated-Gene_Symbol
Caption: we profiled the ER1-3 sublines as compared to parental HCC827 cells by genome-wide microarrays (**Supplementary Table 3**)
Genes (559): DOCK10 LAMP3 ELOVL3 SULF2 LTBP1 ANGPT1 RNF144A SLC46A3 CCN2 CCDC69 IFIT3 MMP1 ITGB8 SLC2A6 FRMD6 PTGIS ORAI3 FGF2 TSPY1 RBMS3 FAM50B CDKN2B CHST13 CYB5R2 BDKRB2 RUNX3 NOD2 ZFHX3 PDE10A KRT81 ST8SIA4 HOXD4 GPR161 NES FBXO6 CYBRD1 PASD1 SMTN IFIT2 FOXC1 HACD4 CHST6 LRMDA S1PR3 AMFR SERINC2 COL4A1 IFIT1 SERPINE1 TMEM255A EMP2 ADAMTS12 ANXA6 WIPF1 LRRC34 DNER NR2F1 CREM LIN28B PDE4B COL4A6 CMBL CXCL10 DMBT1 PSTPIP2 ARNT2 SOCS3 KRT17 FBXO2 L1CAM ISG20 INHBA KCNMB4 BEND6 CSGALNACT1 GSTM4 NAP1L5 MARVELD1 CDH2 SNRPN SLC16A6 TNFAIP3 EMP3 FN1 PRSS23 AS3MT FMNL1 TUB GDA SULF1 PTGR1 NFE2L3 RSPO3 ZNF655 TIMP1 ACTG2 RASIP1 HBEGF SH3BP5 ZEB1 MAGEA4 PRRG1 DIP2C ECM1 CACNA2D4 ZC3HAV1 OLR1 MAOA TNFSF9 PAPPA DZIP1 SMOC1 TUBB2B BST1 ADGRE2 APOL6 ADAMTSL4 CHRNA9 DDX3Y HEY1 FAR2 PTGER4 SLC34A2 IDH2 IL6 ADARB1 DOCK11 CAND2 RASSF8 ABCG1 PODXL DISC1 LRCH2 EML2 SH3RF3 HTRA3 SPRR1A TENT5C PDE3B BDNF MLLT11 SERPINB2 CYGB MSLN KLHDC8B SPHK1 FOXD1 SNCA MCAM OXCT1 TRPV2 HACD1 FBLN1 HTRA1 C1orf21 SLC8A1 IGFBP4 FBN2 RAB26 CSF3 ADAM19 FOXO6 GLIPR1 SV2A FHL1 POPDC1 GPX3 NAA11 MMP16 TNFSF13B BCO2 PLPP7 RNF217 MSC CETP RNF43 CCN4 PLAT SPINK6 CMPK2 PRAME PRAF2 CD200 SRGN MAP7D2 SEMA3A VGLL3 NRCAM JAZF1 PDGFA CDH11 PXDN SYDE1 PDE8B GASK1B C3AR1 TRIM7 AIFM2 MAGEA1 PDZD2 PDE3A EXOSC6 MYL9 CSPG4 IL1B RBM24 EFEMP2 IDO1 EMILIN2 PTPRM SH3GL2 RSAD2 CCDC28B HSD3B1 RFLNB TAGLN TPM2 MMP2 EIF1AY SGCE IQGAP2 ERAP1 ROBO1 GAS1 AKAP12 SLC39A8 SLC26A11 TMEM158 F2R NFE2 APOE ZNF503 TLR4 ADGRL2 LPCAT2 APOC1 CCL5 SH2D2A LGR6 CALHM5 WT1 IFITM1 MYLK MAF HOXC6 CCR10 TRIM36 EIF5A2 QPRT ZIC1 PCNX1 GPR84 SH3PXD2A MFAP2 SAMD9L TNFRSF11B COL6A2 IGFBP7 HSD11B1 NCF2 PLEKHO1 PCOLCE NID1 CASZ1 FKBP1B CLIC3 HOXA5 MAGEA12 NR2E1 DLC1 BOK METRN CYP39A1 LRIG1 AEBP1 CLMP B3GLCT SSX2 GLIPR2 S100A4 B3GALNT1 CD70 MAGEA3 AFAP1 KCTD12 TGFBR3 FOXF1 VCAN BTBD3 SLC7A2 ADGRG3 FAM20C PLAC8 SLC1A3 BEX1 DNAJC15 SPARC PIK3CD NID2 PRKAR2B TDRD9 PPM1K MCTP2 DTX3 SYNGR1 CD55 BST2 OPTN SHISA2 FERMT3 AXL DDX60 TGFB1I1 FOXR2 SFRP1 ABCA5 FKBP11 PEG10 LPAR1 DCLK1 GNE CDKN1C LAMA4 LGALS1 WDR41 FPR2 NTRK1 LUM EVC2 TNS1 USP9Y WNT6 PCSK1 DLX1 ZKSCAN7 ZNF22 ZFY NOS1 FBN1 TWIST1 QKI TRPA1 HOXD3 TIMP2 SYNC RFTN1 PTPRG PCDH7 SERTAD4 SMIM3 EFNB3 SUSD2 MMP14 CELSR2 PIEZO2 EVI2A OSBPL6 APIP PDE4D FRAS1 HERC5 TMPRSS3 PXYLP1 SNX10 MAFB CSRP1 OTUD1 FZD8 RBPMS2 C16orf54 IRX3 IL24 THSD4 PTPRO CEMIP IL7R TMEM200A ARK2C TMTC1 AKT3 CHST2 SLC6A14 GNB4 SNAPC1 KDM5D VSIR PPARGC1A SDC2 PGF DKK1 C5AR1 S100P COL4A2 CNRIP1 DUSP4 SIPA1L2 TMEM52B PARP6 SLC6A15 OASL SEMA3C NANOS1 FYN CYSLTR1 LGALS12 PPP1R18 IFFO1 MOCS1 SCD5 PTX3 LPXN WNT5A ABCG2 MAGEC1 PID1 CFD ANPEP OSM SCG5 CXCR4 EPHA4 ABAT INSIG1 SNAP25 HOXA4 TMEM139 ZEB2 IL33 PALM LDB2 P3H3 CXCL11 TFF2 HAS1 COL5A1 LRRC17 ANXA10 HFE TNFAIP6 RARRES2 SRSF6 NCAM1 GLI3 RIGI MARK1 KLF9 SPRR1B APH1B GPSM3 AGTRAP MAGEC2 MESP1 FSCN1 SERPINE2 MATN2 SLC2A3 MAGEA11 LHFPL6 RTP4 ZCCHC24 CDC42EP5 NLRP3 ADAMTS3 MX2 COL6A1 EMP1 ULK2 TCIM COL8A1 PAX3 ST3GAL6 PYCARD TIMP3 TMC6 ALX1 SLC2A10 EMILIN1 DRC8 SORBS2 ANTXR1 PLTP ERC2 CLEC2B TTC28 MAGEA6 LPL LIX1L NDN SCARA5 SERPINB9 TCF7L1 PDLIM2 IDI1 CPS1 MICB MAP1B QPCT CADM1 PDE7B SPANXC EPB41L3 EVA1C CCDC9B TBX3 SERPINH1 FSTL3 STON1 EYA4 CLCN6 BEX4 BASP1 EYA1 KLF12 MSRB3 ENPP2 PELO TDO2 PDE1C CHN1 GRAMD1B COL12A1 CCNA1 WNK4 MXRA7 TMEM45A APCDD1 ERAP2 PLAGL1 MATN3 PLOD1 ATP8B4 IL32 ARG2 MAGEA10 CAP2 TLE4 IL13RA2 DMD APOBEC3G FEZ1 TFPI2 FLI1 FPR1 CYP11A1 PLD1 GNG11 GSPT2 IL2RG GPR37 KCNJ12 SDC3 VIM ITGB3 RPS4Y1 IGFBP5 AVPI1 SERPIND1 TOR4A IL11

Column: NIHMS382267-supplement-4.xls-ER1_Downregulated-Gene_Symbol
Caption: we profiled the ER1-3 sublines as compared to parental HCC827 cells by genome-wide microarrays (**Supplementary Table 3**)
Genes (134): HSPB8 CEACAM7 LY6D CP SLC16A10 FAM149A CYP26A1 MACROD2 CFH CPE CA2 IL6R ADTRP GJA1 PALMD VAV3 ELMOD1 WDR72 S100A7 SPTLC3 HLF LCP1 FGF13 LBP OTUB2 TRIM59 EPDR1 SERPINA6 CRISPLD1 FGA SLC40A1 FABP6 UST CYP1B1 HGD PHGDH ANK3 GJB2 SLC22A3 SLC17A3 C4BPB WFDC2 TAL1 TIMP4 CXCL2 P3H2 PNMA2 SYT1 SERPINA1 SMPDL3A TMT1B FBXL13 LGALS2 SPX CXCL6 SLC60A1 PLEKHS1 SGK2 ALOXE3 PPP1R3C PLBD1 SMAD6 SLFN13 USH1C ID4 XDH MUC13 FXYD2 TGFB2 IFI44L SEMA6A FAM110C AKR1B10 MEGF6 CALHM6 FBXO32 MUC5B FCRL2 ABCC2 HAVCR1 PTGS1 ANXA1 SLC6A20 NR1H4 LOX BCAT1 PCSK6 RBM11 LANCL2 NOVA1 BEND4 ADH1C ACE2 PBX1 TRIM55 PROM1 STAC CYP2C18 BCL11A CCDC198 ANKRD36B SLCO2B1 MAN1A1 GUCY1B1 LGSN GRB14 PCSK1N PRTFDC1 KMO SORL1 C9orf152 ID2 TBC1D8B SLC7A7 C9orf57 HCAR1 MMP7 TWIST2 BEX2 ANXA13 SCN9A AZGP1 ZNF91 TMEM37 DNM3 SLC44A5 FGB C4BPA IGFBP3 ACP5 FSD1L GPX2 GJB1 RNASE4
